Paper: PMC4564998
Gene lists read by software from the paper's tables and supplementary files (Rummagene). Names were converted to human gene symbols, whatever the organism studied; row order is not kept.

Column: v1.xml-Table_2-Unnamed_3
Genes (5): CHRNA2, ELL2, OR4F15, PARP4, ZNF343

Column: v1.xml-Table_3-Candidate_Gene
Genes (6): CHRNA2, ELL2, OCA2, OR4F15, PARP4, ZNF343

Column: v1.xml-Table_4-Unnamed_0
Genes (7): CHRNA2, ELL2, MAP6, OR4F15, PARP4, SSUH2, ZNF343
